Gene lists read by software from the paper's tables and supplementary files (Rummagene). Names were converted to human gene symbols, whatever the organism studied; row order is not kept.

Genes (55): IL2RG, HDDC2, PLPP7, SLC36A4, EGLN3, ENTPD1, BORCS5, MAPK11, ZNF804A, ODF2, CACNB2, KCNH5, DNAH9, GCM2, PPP2R3B, ZCCHC4, ALK, BICC1, WRAP73, CRIM1, TFAP2D, PARD3B, PHAF1, GPR171, KCNQ1, UTP11, DMD, SLC35F1, PDE10A, PTPN4, ABL2, PTPRN2, HECW1, DNAH5, TMEM47, GRID2, NLGN1, KATNIP, CDON, PARD3, CAPN15, MLYCD, FMN2, FYN, CHRM3, EYS, KCNH7, PRKAR1B, GPR146, EHBP1L1, TSPAN4, ESCO1, VPS53, SGK1, MAML2
Column: 12915_2024_2107_MOESM2_ESM.xlsx-Table_S3-Unnamed_1

Genes (662): TMEM117, PTPRN2, TRERF1, NAALADL2, MTDH, EBF1, GPC5, CEND1, RNF212, SLC1A2, IQSEC1, CIP2A, GULP1, TOPAZ1, CPNE4, TSNARE1, EPC1, GTF2I, BLTP1, RAPGEF5, EVA1A, MACROD2, TRIB1, R3HDM1, CACNA1C, NRDE2, GRB2, SIAH1, UBAC2, PPDPF, TENM4, GLI2, DCBLD2, CPT1A, SPTLC2, ELFN1, MAP3K7, AFF3, SLC13A1, SLC19A2, IQCB1, TNRC6B, NAV2, ATRX, EBF2, MYO5A, BACH2, MAPK1, SNRPB2, OGFRL1, SBK1, ERICH1, FGF13, HECW1, NSUN2, RMDN2, NOL4L, RAB27A, HIVEP1, UBE2W, POLR2D, IGF2BP3, WIF1, FSIP1, RAB3B, PRKN, FGF12, ADGRL2, CAMKK1, MAPK15, MPG, LAPTM4B, SLC4A4, AKAP6, PDE11A, F9, ESF1, POLR1A, GSN, SDC2, ADCY5, MMP16, CIT, ERC1, WNT9B, IFNAR2, ANK2, PHLDB3, OIT3, CEP85, RALGAPA2, BMPR2, CHD6, MEGF6, CDHR3, RORA, SLC45A4, ZNF148, FRMPD4, LCA5L, METTL4, MTHFD1, OXR1, TRPC7, HS6ST1, DDX11, WNT7A, PSMD14, NALCN, CEP85L, HSD17B12, GNAI3, ZNF536, NCAM1, PDLIM1, CELF2, CDH5, STXBP4, PCSK7, PSMC3, PPM1G, ALCAM, COL21A1, AUTS2, MAP2, CMAS, LIMS1, CRYBG3, ARHGAP8, ING3, POU2F1, CLYBL, SPOCK1, LDLRAD3, PURG, NEXMIF, AMN1, SNAP91, FREM2, CD82, HDAC9, MAEA, COL27A1, BBX, ALDH1A2, PLCB1, CFAP91, KCNQ3, RP1, CNTN5, KIDINS220, CEP162, SEPTIN11, DNER, ITSN2, FHIP1A, PTPRK, CTNNA2, ITPKA, TRAPPC9, MAP7D3, ARHGEF9, CTDSPL2, UBXN6, POLA1, ARID5B, CHID1, OSBPL10, SPON1, RBFOX2, SH3RF3, MAPK14, PRSS55, CACNA2D2, STK25, EIF3E, MAD1L1, BBS4, USH2A, PAPPA, MARCHF11, HMGA2, NLRC5, DCX, CIMIP4, ARHGAP10, LAMA5, PRKAR1A, PPM1H, VILL, VPS13D, CRLF2, SMG6, CXXC1, NUP188, TSPAN4, ATRNL1, ASTN1, FGF18, RBMS3, TACC2, SGPL1, PRKCH, DENND1A, BMPR1B, GLG1, CNTN1, SOX5, CHRDL2, ITFG2, THRB, PANK1, KCTD15, RECK, NME7, EPHB2, TENM3, AGAP3, SH3PXD2A, CLASP2, AHRR, MAML2, TAFA5, NINJ1, NSMCE2, SYBU, ATP11A, COL23A1, COL9A3, MYCBP2, FAT3, AP2A2, MTSS1, ERICH3, DENND5B, SYT1, CCDC174, ABCB5, SYTL4, IL1R1, EP400, STAG1, GLIPR2, LRRC72, LRP1B, ALOX5, BCOR, MRPL52, AKT3, SORCS2, GABRG3, PAK5, MICU3, RTN1, GPALPP1, NOL4, MYBPC3, KCNQ5, CBFA2T2, COG6, LRMDA, SBF2, NALF1, SLC39A11, UTRN, FRMD5, STARD13, HECA, SLC24A3, PAG1, DPP6, UBE2O, ADSS2, MAGI1, KIF26B, PTPRG, ATP2B2, DNAJC24, RPS6KC1, PDE7B, STX17, EIF2AK4, BABAM2, CDH13, PRKCA, PTPN12, GFRA1, TTC17, PLXNB2, RFTN2, SIGLEC1, SMUG1, MTUS2, FSTL4, B3GALNT2, PAH, PTEN, SPTBN5, BBS9, SORCS3, RUNDC3B, NUTF2, MTA3, FBXO25, DDAH1, DMD, TSPAN9, PLCE1, NKAIN2, RTKN2, RNF150, BICDL1, ENOX1, KCNQ1, SIL1, JAKMIP3, TENM1, DAB1, EPS15, XRCC3, ABCC8, OCA2, CHD7, HEYL, ARAP2, DLG2, CXADR, NSUN7, ZNF521, ZNF385D, WAPL, GSDME, CACNA2D3, CNTNAP5, ANKS1B, ADCK1, TMEM196, CCSER1, PPP1R16B, ITGB1BP2, PLEKHA7, MAP4K5, CACNA2D1, CADPS2, SLC4A11, NTRK3, RSU1, WDFY3, GMDS, INTS3, ROBO2, RAD51B, VIPR1, PCDH15, BDH2, DISP3, FAT4, L3MBTL3, KCND2, MAP4, CDH18, NRG4, E2F3, SGCD, DCLK1, TMEM255B, ARNT2, RASSF8, PNO1, JAZF1, PCCA, ARID1B, DNAH1, COL5A1, ARFGAP3, SF3B3, CUX1, GNAS, SMCO4, YAP1, ATOSA, PPP2R5E, IPO5, KIAA0513, SLC7A5, ABI1, SRRM3, CSMD1, KALRN, CBLB, MPPED1, RTN4IP1, KMT2E, KIAA1210, PLSCR5, SPAG16, BCO1, PIGU, TRMT11, LMAN2L, RUNX1T1, SORCS1, TRPM5, HAPLN1, MPPED2, UGGT1, SCAPER, CEP112, PRAG1, SLC15A1, CHFR, LRRTM4, MYSM1, SGMS1, CCND3, ETFRF1, KNOP1, PDE2A, DOK1, GRID1, NFKB2, CCAR1, FBLN2, BOD1L1, ARHGAP6, HS3ST5, TENT5D, WDR64, PACRGL, GRIN2B, TXNRD3, RNF130, GAB1, PRDM16, TCEANC, GPC6, HSPA12A, EPHA6, GABRA6, NEO1, ROPN1L, CCDC191, NFATC3, FAM135B, FGF14, GPC1, C1QTNF4, PPP1R12A, RAB26, SCAF4, PDGFC, PCDH9, XKR4, CACNA1H, BEND5, SLC12A1, GLI3, PLEKHG7, HS6ST3, FAM20B, GALNTL6, NRIP2, RSPRY1, ZNF804A, PRPSAP1, CRHR2, CDH4, HS2ST1, WNT7B, DENND1B, TAFA1, ADA, MYBL2, MBNL1, GRB14, KBTBD12, ADCK5, SGCZ, NDST2, CFAP300, RNF182, CNTNAP2, MATN2, DOCK10, NCAM2, KAT6B, SRM, MED14, MAP7, BCL2, FLRT2, SEL1L3, LAMA3, TMEM156, ZNF704, TTC29, TRAPPC12, GRIP1, SEMA3G, WWOX, RARB, LHFPL3, DUSP22, DROSHA, BCAT1, CASK, SULT1C4, COL4A5, NELL2, PRDM15, FOXP1, USP24, LPGAT1, MDFIC2, SYT2, LRRC7, TRPC4, IARS1, ADAMTS5, SPATS2L, APBB2, DTNB, TRDN, ANK1, RGS3, ACVR2B, SMPD4, LAMA1, KCNMB2, EOGT, CTNNBL1, CADM2, DST, ARFGEF3, KMT5B, TSEN54, PLEKHF1, ABHD12, KIF3C, TCEA2, IKBKE, SCEL, FNDC5, FOXN3, LRFN2, RHOBTB1, CEP250, PCDH11X, DCUN1D3, TRABD2B, ASB1, MAGI2, MYO10, EPHB1, FGGY, PARG, CHCHD6, CC2D2A, TLN2, NUAK1, FGFRL1, RBFOX1, PSMC4, MAP2K5, TOX, OPN4, TUB, SLC25A13, ARHGEF26, TM6SF1, CA10, CDR2L, FOXN1, NRG3, NRXN1, ITPRID2, GPC3, ARHGAP15, ST3GAL3, KCNK5, SYTL5, NCOR2, SYCP1, KCNT2, SFXN5, RB1CC1, MBNL3, PHACTR1, ATP8A2, TMEM94, EPHA7, BRIP1, PCNX2, LMF1, PXDN, NPAS3, CMC1, CLTC, EPHA3, EXOC1, DTX2, SMAD6, DDX31, BORCS5, RGS7, NUCB2, ARVCF, MKLN1, CHST9, NIPAL2, TTC28, DLGAP2, TTBK2, CRACD, GPR176, PLEKHG1, KCNB2, PLXNA4, PIP5K1C, NUP153, NEBL, ATXN2, BTBD1, SLC26A5, FN1, KLHL29, ZNF488, POU3F3, MYT1L, OSBPL11, PCP4, GP1BB, SEMA3A, FBLN1, NAV3, MDFIC, CCDC6, SPAM1, IL15, ADGRL3, COL13A1, NIPSNAP2, PKNOX1, PLB1, CLASP1, TMEM132C, TH, OBSCN, XK, TRIM9, ABLIM3, ARHGAP21, LRRK1, YLPM1, SCRIB, ZBTB44, RNF144A, ITGB3, GSPT1, ITPK1, EVC2, EPN3
Column: 12915_2024_2107_MOESM2_ESM.xlsx-Table_S4-Unnamed_1

Genes (19): TNKS, NFKBIE, RB1, VPS53, MCC, DVL1, TRIP12, GPR68, GMPS, HS6ST3, ERC2, NKAIN3, DUT, MCPH1, PTPRJ, TUB, PIWIL1, ZCCHC24, ZNF804A
Column: 12915_2024_2107_MOESM2_ESM.xlsx-Table_S5-Unnamed_1

Genes (641): TRIP11, MRPL19, ABCG1, MUC6, GPHN, RALY, HMGA2, DLGAP1, PDXDC1, ST6GALNAC3, LYST, TEDC1, PLCB4, ZNF704, SPIDR, ZNF804A, CAMTA1, RSRC1, JAKMIP2, GSK3B, SI, SH3BGRL, ARV1, FOXN3, RYR3, DHRS3, ALCAM, CDH4, NCOA2, PRDM16, STXBP5, TDP1, PCDH11X, CELF2, PDZRN4, MFAP3L, EPB41L2, ITGBL1, WDR1, SSH1, CFAP206, LRRIQ1, OSBPL8, CILK1, DNAJC13, ANTXRL, VSTM2B, GYPC, RAD18, FNIP1, CNOT6, FAT1, ESR1, ERC1, MBNL2, JMJD1C, XRCC6, TNKS, GIPC2, NCKAP1, FSTL4, KLF12, SNTG1, ADCY5, PRKAR2B, CPSF1, HS3ST5, TNR, MTHFD1L, SLCO5A1, HSPA14, TENM2, RAB12, LRRK1, BPTF, RSPH14, FLT1, PPP1R14C, GRK5, DDX10, MYO16, COL22A1, TNRC6B, TLN2, SYCP2L, UBR3, CEP162, AVL9, LCTL, MCOLN3, SCUBE3, FSTL5, FAT4, OTOGL, KATNA1, ABCB11, NOX3, CTTNBP2, SLC18A2, IL1RAPL2, IQCK, PCDH9, MAPKBP1, RCAN1, CCDC149, GRM1, SMYD3, SLC25A21, TMPRSS5, LY86, NEGR1, PHF6, COL14A1, CLCN3, NCKAP5, SLC9A4, DMD, ATG3, SPTLC2, TECPR2, CCSER2, PRKCE, CAMKMT, HLF, PAXIP1, CHN2, NXPH1, ARHGEF3, SGCD, SEL1L3, KCNH7, CDKAL1, PTPRN2, DDX3X, COL3A1, DOCK4, ICA1, RARB, OSBPL3, CCDC73, DENND1A, DLG5, RALYL, ZNF385B, BCHE, FGD6, RAB11FIP4, WWOX, ITSN2, ARMH3, PLEKHF1, ACADL, GTPBP1, GPR176, ZNF385D, RAB6A, SLC26A2, UST, PTPN13, NT5DC1, DNAH9, SEPTIN5, SCN2A, ZNF804B, SLC9A8, CNTRL, RNF150, SMARCD3, RGS7, ANO3, CLASP1, DIS3L, CRHR2, TNS3, NUFIP1, RUNX1T1, KCNJ6, CYYR1, CREB5, SYNE1, LRP5, NAV2, MEGF11, SLC16A12, ASAP2, SMIM8, TSHZ2, KERA, CNTNAP2, AFF3, MAPRE2, GRIA3, CCSER1, RAB31, PTN, ANKS1B, TMEM62, EPHA5, TENM3, TSNARE1, SYNPR, HTR1F, DIDO1, STARD9, SEMA3A, DHRSX, AKAP13, ROR1, PARD3, TRPC6, RBMS3, FAM167A, ADCYAP1R1, SEPTIN8, MAIP1, INPP4B, TENM1, CCDC141, ZNF536, OGDHL, ARHGAP24, DMBT1, GPC6, SEMA5A, ANO10, ZFHX4, TUB, FSHR, TTLL11, OSBPL2, PDZRN3, SV2B, SLC35F3, SYT16, EIF2AK2, ST3GAL3, BACE2, MDH2, EXD3, SH3PXD2A, NALF1, LY96, NOL8, SPAG6, DCLK1, TMPRSS15, GRIN2A, PLD5, CACNA1D, SMIM38, DYRK1A, NLGN3, DPH5, COL25A1, ACYP2, PTPRG, PDK3, AKR1A1, NRP1, F5, GRIA1, PSMB7, FGF7, DST, CRPPA, LEMD2, GALNTL6, EBF1, PTPRT, MTA3, ANO6, SYT14, CDH13, PAPOLA, TMEM266, PACRG, CRACDL, ERC2, CLGN, PCDH7, PCDH17, CAP2, SYT9, PEX2, RELN, AFDN, EPS8, FASLG, SNX19, GXYLT1, FHIT, BICC1, SLC16A10, FEZ2, GABBR2, THSD4, EVA1C, AK8, SLC66A2, PHF21B, GRID2, GAS7, ALX4, EPHA3, SPSB4, FOXH1, EXT2, EML5, ZDBF2, CTNNA3, SLC9A9, GNAL, SCUBE1, GPR19, IGSF3, ZRANB2, MECOM, RC3H1, PAPPA2, GULP1, DTD2, STAG1, NOL4, RIMS2, MID1, MAGI2, PPARGC1A, TBL1XR1, ROBO2, CCN4, CTBP1, LAMA1, SLC9A3, BRSK2, SEMA5B, BPHL, ATP6V1H, ANKIB1, AGMO, STAU2, TBK1, NEDD9, CHRNA7, ABCC8, DLG2, COL4A3, COL27A1, LIN7C, PPP1R13B, USP47, ATP8A2, TSPAN13, KHDRBS2, SNX14, SH3TC2, COG2, BCKDHB, RAB5A, PARD3B, PIGL, PIK3C2G, MTSS1, HSPA12A, LHFPL6, NRG3, NBEA, CGNL1, TAF4B, PLXNA4, DTNB, PAMR1, RBKS, OPRK1, ADARB2, RIOX2, FAM184A, WNT9A, DEAF1, PRKAG2, MAP7, GREB1, DGKB, ABCA13, CA8, SPON1, GPR50, UBAC2, EYS, BRD9, LRP6, AKAP11, LRP2, DNTT, SEC14L1, BARD1, ZBED1, OCA2, PSME4, ABTB3, NOS2, CPNE4, BORCS5, SGCZ, P4HA1, MDGA1, MYO1B, MGA, ATRNL1, PPFIA2, RBFOX1, SLF2, CEP126, DR1, SH3RF1, RCAN2, RAD50, CASK, MARCHF8, PRKD1, PTPRK, CAPRIN2, EXOC4, SOCS5, FAM117B, NSRP1, ARPP21, TTLL7, EXOSC10, GTF2A1, RYR2, KDM6A, TRIM9, UNC5D, CERKL, VIPR1, RIPK4, CACNA2D3, ZNF407, GALNT2, C1QTNF7, GATA3, PTPRM, SDK1, YAP1, GARNL3, WIPF3, NEBL, MGAT5, HERC2, CNTN1, RHBDL3, CADM2, SYT1, KCND2, RAB23, BBS12, TTC39A, HEATR5A, PTPRR, RMDN2, PHACTR1, ATG2B, ARMC2, PRKN, DRG1, GALC, RASGEF1B, SPOCK1, SLC7A11, COL24A1, DACT1, MYO3B, LYRM9, DAB1, SHISA9, TRERF1, KITLG, ENTREP2, WBP1L, CDS1, NEO1, TRDN, ANXA10, LARGE1, SERGEF, CDC40, NKAIN2, TAFA5, BCAS3, POU6F2, NTNG1, HIF1A, WDR27, ARHGAP18, TBXAS1, TPH2, TRMT9B, PLCB1, PTPRE, MACROD2, CDK17, RAPGEF4, UHMK1, COL4A2, DAP3, COL10A1, NEK11, SORCS2, CDH19, EVPL, SRGAP2, ZNF423, ARHGAP12, GNAZ, STXBP6, CDK14, COG5, HPD, HERC4, NRXN3, SH3RF3, MLLT10, ABL1, SAMD12, NCOA7, UNC13C, LANCL2, VPS13D, RGS12, NPAS3, ZFYVE21, CTNNA2, TRAPPC9, C2CD3, APOBEC2, MAML3, ALKAL2, EZR, NLGN1, EPHA6, VGLL4, CDH9, FHOD3, ZDHHC8, LCORL, TRPC4, STAMBPL1, CTNND2, ANO4, ASCC3, KCNIP4, ANKDD1A, SLC25A36, GRIA4, KLHL13, EPHA7, DOCK2, CCDC170, GMDS, KCNH8, NDRG3, LAMA2, GRIN2B, LMO3, TXNDC12, KCNC1, DCX, SCIN, DACH1, CHRM3, SBF2, WWC2, TMEM163, PCDH15, NOVA1, DPF3, GRIK2, GLIS1, PAWR, CEP170, STXBP4, MYO6, AADAT, ARHGEF10, MTMR7, CDKL5, FUT9, PRKG1, LRRC4C, E4F1, FRMPD4, TAF3, SPOPL, BMP6, CRACD, SPIRE1, SHISAL1, MMRN1, FGF12, CNTNAP5, DLG1, GPC5, WDFY4, BSN, PKNOX2, AGBL1, PTK2, LRMDA, CSMD1, DLC1, SART1, WDFY3, TRPM1, CUX1, CLYBL, UBXN4, CNTN5, ARVCF, FAM135A, RFXANK, EDC4, GRB2, NRCAM, RBM33, LYPD1, PNPLA4, PKHD1, ZNF521, TRPS1, IL1RAPL1, SYNE2, PUS7, TBC1D9, MYO10, LPIN2, TAFA1, MEI4, RSPO3, FXR1, YRDC, TOM1L1
Column: 12915_2024_2107_MOESM2_ESM.xlsx-Table_S6-Unnamed_1

Paper: PMC11705884
